Gene lists read by software from the paper's tables and supplementary files (Rummagene). Names were converted to human gene symbols, whatever the organism studied; row order is not kept.

Genes (21): ARID1A ATP6V0A2 CCDC92 CD320 CLASRP FHIP1B GPN2 HBG2 IGSF23 MYO1F NECTIN2 RPS28 SH3BGRL3 TCTN2 TRIM34 TRIM5 TRIM6 UBQLNL USP24 ZNF558 ZNF664
Column: ADVS-12-2413491-s001.pdf-120-Gene

Genes (24): ATP6V1B2 CD52 CEP85 CERS4 CSGALNACT1 FGR GALNT2 INTS10 LPL LZTS1 MAN1C1 MAP3K6 MRPS18A NDUFA7 OR7D2 PEX6 PGBD5 PIGV RAB11B SLC18A1 STMN1 SYTL1 ZDHHC18 ZNF683
Column: ADVS-12-2413491-s001.pdf-121-MARCHF2

Genes (23): ARHGAP9 ATP23 AVIL BFSP1 COXFA4L2 DCTN2 DDIT3 DSTN EEF1AKMT3 GNAO1 HMGN2 IRS1 LRP1 MARS1 MBD6 MGME1 NEMP1 NUDT21 PIP4K2C RRBP1 STAT6 TRNP1 TSPAN31
Column: ADVS-12-2413491-s001.pdf-122-CNKSR1

Genes (20): ADGRG3 AMIGO1 BRCA1 CETP CLCC1 COQ9 CYB561D1 EEIG2 ELAPOR1 GRN GSTM1 HERPUD1 IFI35 MPP2 NLRC5 PSRC1 SLC12A3 TMEM101 TMUB2 UBTF
Column: ADVS-12-2413491-s001.pdf-123-MT1F

Genes (20): ARL2BP ARL6IP4 BBS2 CPNE2 EIF2B1 GPBP1 GTF2H3 ICAM3 KMT5A MT1E MT1X MT3 PCCB PLLP PPP2R3A PSME3IP1 RILPL2 RSPRY1 SNRNP35 TMED2
Column: ADVS-12-2413491-s001.pdf-124-ADGRG5

Genes (24): ACP5 AP1M2 BICRAL C19orf38 CARM1 CCND3 CUL7 DLK2 GNMT ICAM1 KLHDC3 KRI1 MRPS18A PDE4A PPP2R5D PTCRA S1PR5 SLC44A2 SMARCA4 TIMM29 TMED1 ZNF20 ZNF441 ZNF491
Column: ADVS-12-2413491-s001.pdf-125-KEAP1

Genes (22): AGER C4A C4B DDAH2 HLA-DMA HLA-DOB HLA-DPB1 HLA-DQA2 HLA-DQB1 HLA-DQB2 HLA-DRB1 HLA-DRB5 KANK2 LY6G5C MSH5 PSMB9 RNF5 TAP2 TNXB TSPAN16 VPS52 VWA7
Column: ADVS-12-2413491-s001.pdf-126-SPC24

Genes (21): CCDC159 CDKN2D CNPY3 DNPH1 DOCK6 ELOF1 EPOR ILF3 MEA1 MRPL2 MRPL4 PEX6 PLPPR2 PRKCSH RGL3 RPL7L1 RRP36 SWSAP1 TMEM205 ZNF318 ZNF844
Column: ADVS-12-2413491-s001.pdf-127-LDLR

Genes (10): ADGRG3 ADGRG5 AMIGO1 ARHGAP9 ARID1A ARL2BP ARL6IP4 ATP23 ATP6V0A2 ATP6V1B2
Column: ADVS-12-2413491-s001.pdf-128-Exposure_Genes

Genes (6): AVIL BBS2 BFSP1 BRCA1 CCDC92 CD320
Column: ADVS-12-2413491-s001.pdf-129-ATP6V1B2

Genes (8): CD320 CD52 CEP85 CERS4 CETP CLASRP CLCC1 CNKSR1
Column: ADVS-12-2413491-s001.pdf-130-CD320

Genes (8): COQ9 CPNE2 CSGALNACT1 CYB561D1 DCTN2 DDIT3 DSTN EEF1AKMT3
Column: ADVS-12-2413491-s001.pdf-131-CNKSR1

Genes (8): FGR FHIP1B GALNT2 GNAO1 GPBP1 GPN2 GRN GSTM1
Column: ADVS-12-2413491-s001.pdf-133-ENSG00000250091

Genes (6): GSTM1 GTF2H3 HBG2 HERPUD1 HMGN2 IFI35
Column: ADVS-12-2413491-s001.pdf-134-GSTM1

Genes (7): INTS10 IRS1 KMT5A LPL LRP1 LZTS1 MAN1C1
Column: ADVS-12-2413491-s001.pdf-135-IGSF23

Genes (5): MAP3K6 MARCHF2 MARS1 MBD6 MGME1
Column: ADVS-12-2413491-s001.pdf-136-MAN1C1

Genes (10): COXFA4L2 MGME1 MPP2 MRPS18A MT1E MT1F MT1X MT3 MYO1F NDUFA7
Column: ADVS-12-2413491-s001.pdf-137-MGME1

Genes (7): NDUFA7 NECTIN2 NEMP1 NLRC5 NUDT21 OR7D2 PCCB
Column: ADVS-12-2413491-s001.pdf-138-NDUFA7

Genes (6): PEX6 PGBD5 PIGV PIP4K2C PLLP PPP2R3A
Column: ADVS-12-2413491-s001.pdf-139-PCCB

Genes (12): PSME3IP1 PSRC1 RAB11B RILPL2 RPS28 RRBP1 RSPRY1 SH3BGRL3 SLC12A3 SLC18A1 SNRNP35 STAT6
Column: ADVS-12-2413491-s001.pdf-140-PSME3IP1

Genes (12): STAT6 STMN1 SYTL1 TCTN2 TMED2 TMEM101 TMUB2 TRIM34 TRIM5 TRIM6 TRNP1 TSPAN31
Column: ADVS-12-2413491-s001.pdf-141-STAT6

Genes (8): ACP5 UBQLNL UBTF USP24 ZDHHC18 ZNF558 ZNF664 ZNF683
Column: ADVS-12-2413491-s001.pdf-142-UBQLNL

Genes (14): AGER AP1M2 BICRAL C19orf38 C4A C4B CARM1 CCDC159 CCND3 CDKN2D CNPY3 CUL7 DDAH2 DLK2
Column: ADVS-12-2413491-s001.pdf-143-AGER

Genes (8): HLA-DOB HLA-DPB1 HLA-DQA2 HLA-DQB1 HLA-DQB2 HLA-DRB1 HLA-DRB5 ICAM1
Column: ADVS-12-2413491-s001.pdf-145-HLA-DOB

Genes (14): ICAM3 ILF3 KANK2 KEAP1 KLHDC3 KRI1 LDLR LY6G5C MEA1 MRPL2 MRPL4 MRPS18A MSH5 PDE4A
Column: ADVS-12-2413491-s001.pdf-146-ICAM3

Genes (6): PEX6 PLPPR2 POLR1C PPP2R5D PRKCSH PSMB9
Column: ADVS-12-2413491-s001.pdf-147-PDE4A

Genes (13): RGL3 RNF5 RPL7L1 RRP36 S1PR5 SLC44A2 SMARCA4 SPC24 SWSAP1 TAP2 TIMM29 TMED1 TMEM205
Column: ADVS-12-2413491-s001.pdf-148-PTCRA

Genes (9): TNXB TSPAN16 VPS52 VWA7 ZNF20 ZNF318 ZNF441 ZNF491 ZNF844
Column: ADVS-12-2413491-s001.pdf-149-TMEM205

Genes (17): ADGRG3 ADGRG5 AMIGO1 ARHGAP9 ARID1A ARL2BP ARL6IP4 ATP23 ATP6V0A2 ATP6V1B2 AVIL BBS2 BFSP1 BRCA1 CCDC92 CD320 CD52
Column: ADVS-12-2413491-s001.pdf-150-Genes

Genes (17): CD52 CEP85 CERS4 CETP CLASRP CLCC1 CNKSR1 COQ9 CPNE2 CSGALNACT1 CYB561D1 DCTN2 DDIT3 DSTN EEF1AKMT3 EEIG2 EIF2B1
Column: ADVS-12-2413491-s001.pdf-151-CD52

Genes (15): GSTM1 GTF2H3 HBG2 HERPUD1 HMGN2 IFI35 IGSF23 INTS10 IRS1 KMT5A LPL LRP1 LZTS1 MAN1C1 MAP3K6
Column: ADVS-12-2413491-s001.pdf-153-GSTM1

Genes (15): COXFA4L2 MARCHF2 MARS1 MBD6 MGME1 MPP2 MRPS18A MT1E MT1F MT1X MT3 MYO1F NDUFA7 NECTIN2 NEMP1
Column: ADVS-12-2413491-s001.pdf-154-MARCHF2

Genes (15): NLRC5 NUDT21 OR7D2 PCCB PEX6 PGBD5 PIGV PIP4K2C PLLP PPP2R3A PSME3IP1 PSRC1 RAB11B RILPL2 RPS28
Column: ADVS-12-2413491-s001.pdf-155-NLRC5

Genes (16): RRBP1 RSPRY1 SH3BGRL3 SLC12A3 SLC18A1 SNRNP35 STAT6 STMN1 SYTL1 TCTN2 TMED2 TMEM101 TMUB2 TRIM34 TRIM5 TRIM6
Column: ADVS-12-2413491-s001.pdf-156-RRBP1

Genes (14): ACP5 AGER AP1M2 BICRAL C19orf38 C4A TSPAN31 UBQLNL UBTF USP24 ZDHHC18 ZNF558 ZNF664 ZNF683
Column: ADVS-12-2413491-s001.pdf-157-TRNP1

Genes (14): C4B CARM1 CCDC159 CCND3 CDKN2D CNPY3 CUL7 DDAH2 DLK2 DNPH1 DOCK6 ELOF1 EPOR GNMT
Column: ADVS-12-2413491-s001.pdf-158-C4A

Genes (13): HLA-DMA HLA-DOB HLA-DPB1 HLA-DQA2 HLA-DQB1 HLA-DQB2 HLA-DRB1 HLA-DRB5 ICAM1 ICAM3 ILF3 KANK2 KEAP1
Column: ADVS-12-2413491-s001.pdf-159-GNMT

Genes (17): KRI1 LDLR LY6G5C MAD2L1BP MEA1 MRPL2 MRPL4 MRPS18A MSH5 PDE4A PEX6 PLPPR2 POLR1C PPP2R5D PRKCSH PSMB9 PTCRA
Column: ADVS-12-2413491-s001.pdf-160-KLHDC3

Genes (19): RNF5 RPL7L1 RRP36 S1PR5 SLC44A2 SMARCA4 SPC24 SWSAP1 TAP2 TIMM29 TMED1 TMEM205 TNXB TSPAN16 VPS52 VWA7 ZNF20 ZNF318 ZNF441
Column: ADVS-12-2413491-s001.pdf-161-RGL3

Genes (34): ADGRG3 ADGRG5 AMIGO1 ARHGAP9 ARID1A ARL2BP ARL6IP4 ATP23 ATP6V0A2 ATP6V1B2 AVIL BBS2 BFSP1 BRCA1 CCDC92 CD320 CD52 CEP85 CERS4 CETP CLASRP CLCC1 CNKSR1 COQ9 CPNE2 CSGALNACT1 CYB561D1 DCTN2 DDIT3 DSTN EEF1AKMT3 EEIG2 EIF2B1 ELAPOR1
Column: ADVS-12-2413491-s001.pdf-162-Unnamed_2

Genes (34): COXFA4L2 FGR FHIP1B GALNT2 GNAO1 GPBP1 GPN2 GRN GSTM1 GTF2H3 HBG2 HERPUD1 HMGN2 IFI35 IGSF23 INTS10 IRS1 KMT5A LPL LRP1 LZTS1 MAN1C1 MAP3K6 MARCHF2 MARS1 MBD6 MGME1 MPP2 MRPS18A MT1E MT1F MT1X MT3 MYO1F
Column: ADVS-12-2413491-s001.pdf-163-ENSG00000250091

Genes (42): NECTIN2 NEMP1 NLRC5 NUDT21 OR7D2 PCCB PEX6 PGBD5 PIGV PIP4K2C PLLP PPP2R3A PSME3IP1 PSRC1 RAB11B RILPL2 RPS28 RRBP1 RSPRY1 SH3BGRL3 SLC12A3 SLC18A1 SNRNP35 STAT6 STMN1 SYTL1 TCTN2 TMED2 TMEM101 TMUB2 TRIM34 TRIM5 TRIM6 TRNP1 TSPAN31 UBQLNL UBTF USP24 ZDHHC18 ZNF558 ZNF664 ZNF683
Column: ADVS-12-2413491-s001.pdf-164-NDUFA7

Genes (35): AGER AP1M2 BICRAL C19orf38 C4A C4B CARM1 CCDC159 CCND3 CDKN2D CNPY3 CUL7 DDAH2 DLK2 DNPH1 DOCK6 ELOF1 EPOR GNMT HLA-DMA HLA-DOB HLA-DPB1 HLA-DQA2 HLA-DQB1 HLA-DQB2 HLA-DRB1 HLA-DRB5 ICAM1 ICAM3 ILF3 KANK2 KEAP1 KLHDC3 KRI1 LDLR
Column: ADVS-12-2413491-s001.pdf-165-ACP5

Genes (36): MAD2L1BP MEA1 MRPL2 MRPL4 MRPS18A MSH5 PDE4A PEX6 PLPPR2 POLR1C PPP2R5D PRKCSH PSMB9 PTCRA RGL3 RNF5 RPL7L1 RRP36 S1PR5 SLC44A2 SMARCA4 SPC24 SWSAP1 TAP2 TIMM29 TMED1 TMEM205 TNXB TSPAN16 VPS52 VWA7 ZNF20 ZNF318 ZNF441 ZNF491 ZNF844
Column: ADVS-12-2413491-s001.pdf-166-LY6G5C

Genes (32): ADGRG3 AMIGO1 BRCA1 CD320 CDKN2D CNPY3 CYB561D1 DCTN2 GRN HLA-DOB ILF3 KLHDC3 MAD2L1BP MAP3K6 MARS1 MEA1 MYO1F NECTIN2 NUDT21 PPP2R3A PRKCSH PSRC1 RAB11B RPS28 SMARCA4 STMN1 TCTN2 TIMM29 TMUB2 TRIM34 TSPAN31 ZNF664
Column: ADVS-12-2413491-s001.pdf-167-Genes

Genes (37): ADGRG3 AMIGO1 ARHGAP9 ATP23 ATP6V0A2 BBS2 CCDC92 CD52 CEP85 CERS4 CPNE2 CSGALNACT1 DSTN EEF1AKMT3 ELAPOR1 FHIP1B GRN GSTM1 HBG2 HMGN2 IFI35 INTS10 IRS1 KMT5A LZTS1 MAP3K6 MARCHF2 MPP2 MYO1F NECTIN2 NEMP1 NLRC5 PCCB PEX6 PIGV PSME3IP1 PSRC1
Column: ADVS-12-2413491-s001.pdf-168-Genes

Genes (39): ACP5 AP1M2 CCDC159 CDKN2D CETP CUL7 DNPH1 EPOR HLA-DOB HLA-DPB1 HLA-DQA2 HLA-DQB2 HLA-DRB1 HLA-DRB5 ICAM3 KANK2 KRI1 LY6G5C PEX6 PLPPR2 PPP2R5D PRKCSH PSMB9 RGL3 RRBP1 SH3BGRL3 SLC44A2 SPC24 SWSAP1 TAP2 TCTN2 TMED1 TMEM101 TMEM205 TRIM5 TSPAN16 TSPAN31 UBQLNL ZNF683
Column: ADVS-12-2413491-s001.pdf-169-RPS28

Genes (12): CETP DOCK7 GNMT HLA-DQA1 HLA-DQB1 HLA-DQB2 HLA-DRB1 KANK2 PCCB PEX6 PPP2R5D PSRC1
Column: ADVS-12-2413491-s001.pdf-170-ENSG00000270028

Genes (13): CCDC92 CELSR2 GNMT HLA-DQA1 HLA-DQB1 HLA-DQB2 HLA-DRB1 KANK2 MSL2 PEX6 PSRC1 RPL7L1 SORT1
Column: ADVS-12-2413491-s001.pdf-171-ENSG00000229391

Genes (21): AMIGO1 AP1M2 CCDC92 CDKN2D CETP CSGALNACT1 ELAPOR1 FHIP1B GRN KRI1 MARCHF2 PEX6 PRKCSH PSME3IP1 PSRC1 RGL3 RPS28 RRBP1 SLC44A2 TRIM5 TSPAN31
Column: ADVS-12-2413491-s001.pdf-172-Genes

Genes (7): CCDC92 CELSR2 CETP HLA-DQA1 MSL2 PSRC1 SORT1
Column: ADVS-12-2413491-s001.pdf-173-ENSG00000250091

Paper: PMC12005818
